Source: Rummagene, which extracts columns of genes from supplementary tables. Genes are given as human symbols even where the study used another organism, and not in the table's order.

Genes (264): ACHE ACTB ACTG1 ADAM19 ANKLE2 ANTXR2 ANXA6 APOBEC3G APOL1 APOL2 APOL3 ARAP2 ARHGAP22 ARID5A ARL8B ARRB2 ATF5 ATG3 B2M BASP1 BAZ1A BCL2A1 BCL2L14 BIRC3 BLVRA BMAL2 BST2 BZW1 CALHM6 CCL19 CCL5 CCR7 CD200 CD274 CD40 CD83 CD86 CDKN1A CELF2 CEP135 CEP15 CFLAR CIMAP1B CLIC2 CLPTM1 CNTLN COA1 CREG1 CTSS CUL1 CXCL10 CXCL11 CXCL9 CYB5A CYRIA DAPP1 DEPP1 DHX58 DNAJA1 DNAJB6 DNAJC15 DST DTX3L DUSP1 DUSP22 DUSP4 DYNLT1 EBI3 EEF1A1 EHD1 EIF1 ENTHD1 EPSTI1 ERGIC1 ERICH1 ETV7 FAM177A1 FAM241A FAS FBXO6 FGD2 FLT3 FNBP1 FSCN1 G3BP2 GADD45B GBP1 GBP2 GBP4 GBP5 GCSAM GPR132 GRSF1 HAPLN3 HES4 HLA-A HLA-B HLA-C HLA-DOB HLA-E HLA-F HMSD ICAM1 ID2 IDO1 IER3 IFI35 IFIH1 IFNGR2 IL15 IL15RA IL18BP IL2RA IL32 IL4I1 IL6R IRF1 IRF2 IRF7 IRF8 ISG20 JUNB KDM2B KIF2A LACTB LAD1 LAMP3 LAP3 LGMN LITAF LMNB1 LSP1 LY75 MAFF MAP3K13 MARCKS MARCKSL1 MCL1 MGLL MSRB1 MT2A MVP MYL6 MYO1G N4BP2L1 NAA25 NCCRP1 NCOA7 NDE1 NECAP2 NECTIN2 NFKB1 NFKBIA NIBAN1 NMI NUB1 OPTN OSBPL9 PARP12 PARP14 PARP9 PCGF5 PFN1 PIAS1 PLAAT4 PML PNRC1 POGLUT1 POMP PPA1 PPP1R18 PRRG4 PSD3 PSMA2 PSMB10 PSMB8 PSMB9 PSME1 PSME2 PTK2B PTPN1 RAB10 RAB29 RAB8B RAB9A RALB RASSF4 RCN1 RDX RELB RFTN1 RGS1 RHOF RIPK2 RNF115 RNF213 RRAGC RSU1 SAMD9L SAMSN1 SAT1 SECTM1 SERPINB1 SERPINB6 SERPINB9 SINHCAF SLAMF7 SLC31A2 SLCO5A1 SMCO4 SMS SNN SNX11 SOCS1 SOCS3 SOD2 SPPL2A SRGN SRI ST3GAL5 STAT1 STAT3 STOM SUB1 SYNGR2 SYNPO2 TAGLN2 TAP1 TAP2 TAPBP TBC1D4 TBCB THEMIS2 TMSB10 TNFAIP2 TNFAIP3 TNIP1 TNIP2 TRADD TRAF1 TRAFD1 TRIP10 TSPAN13 TSPAN15 TSPAN33 TUBA1C TUBB TUBB2A TUBB4B TVP23A TXN TYMP UBB UBD UBE2E2 UBE2F UBE2L6 VAC14 VAMP5 VOPP1 WARS1 YBX3 ZFP36L1 ZNFX1
Column: 41467_2022_35615_MOESM4_ESM.xlsx-cDC1_help_signature-Supplementary_data_1_1_cDC1_help_signature_genes_used_in_Fig_1_4-5_and_Supplementary_Fig_12
Caption: fraction analysis based on CD3D mRNA expression and the HTO against CD3. Singlet HTO **1**  Supplementary Data 1

Genes (63): ACHE ANTXR2 APOBEC3G B2M B4GALT5 BCL2L14 BIRC3 CCL19 CCL5 CCR7 CD200 CD274 CD40 CD83 CFLAR CXCL10 CXCL11 CXCL9 CYRIA DNAJB6 FSCN1 GBP1 GBP2 GBP4 GBP5 HAPLN3 ID2 IDO1 IDO2 IL2RA IL32 IL4I1 LAMP3 LAP3 LY75 MARCKS MARCKSL1 MGLL NBN NCK2 NDE1 NUB1 PLAAT4 PPA1 PTPN1 RASSF2 RGS1 RNF213 SCML1 SERPING1 STAT5A SYNPO TAP1 TBC1D2B TNFAIP2 TRAFD1 TRNT1 TUBB TXN UBB UBD WARS1 YWHAQ
Column: 41467_2022_35615_MOESM4_ESM.xlsx-cDC1_help_signature-Unnamed_1
Caption: fraction analysis based on CD3D mRNA expression and the HTO against CD3. Singlet HTO **1**  Supplementary Data 1

Genes (25): ASAP1 CADM1 CAMK2D CCSER1 CLEC9A CLNK CPNE3 CPVL CSRP1 CYB5R3 ENPP1 HLA-DOB HLA-DPA1 HLA-DPB1 HLA-DQB1 ID2 IDO1 NDRG2 RGS10 SHTN1 SLAMF8 SNX3 WDFY4 XCR1 ZNF366
Column: 41467_2022_35615_MOESM4_ESM.xlsx-DC_Mono_Villani_et_al-Supplementary_data_1_2_Top30_signature_genes_of_DC_monocyte_Villani_et_al_Science_2017_used_in_Supplementary_Fig_2
Caption: fraction analysis based on CD3D mRNA expression and the HTO against CD3. Singlet HTO **1**  Supplementary Data 1

Genes (28): ADAM8 AREG CACNA2D3 CD1C CD1D CD1E CD2 CD33 CLEC10A CLEC17A CLEC4A CLIC2 CREB5 ENTPD1 ETS2 FCER1A FCGR2B ITGA5 MBOAT7 NOD2 NR4A2 PEA15 PER1 PID1 PTAFR PTGS1 SLC2A3 SMN1
Column: 41467_2022_35615_MOESM4_ESM.xlsx-DC_Mono_Villani_et_al-Unnamed_1
Caption: fraction analysis based on CD3D mRNA expression and the HTO against CD3. Singlet HTO **1**  Supplementary Data 1

Genes (30): ANXA1 AOAH CD14 CD163 CD1D CES1 CLEC10A CSF3R CSTA F13A1 FCER1A FCN1 FPR1 LAT2 LYZ MNDA MTMR11 NAIP PID1 PLBD1 RAB3D RETN RNASE2 S100A12 S100A8 S100A9 SLC2A3 SMN1 STING1 VCAN
Column: 41467_2022_35615_MOESM4_ESM.xlsx-DC_Mono_Villani_et_al-Unnamed_2
Caption: fraction analysis based on CD3D mRNA expression and the HTO against CD3. Singlet HTO **1**  Supplementary Data 1

Genes (29): AIF1 ASAH1 C5AR1 CFD CSF1R CTSL CTSS FCGR3A FTH1 FTL HCK HK3 HLA-E IFITM2 IFITM3 LILRB2 LRRC25 LST1 LYST MS4A7 MTSS1 PECAM1 PILRA PSAP S100A11 SAT1 SERPINA1 TCF7L2 WARS1
Column: 41467_2022_35615_MOESM4_ESM.xlsx-DC_Mono_Villani_et_al-Unnamed_3
Caption: fraction analysis based on CD3D mRNA expression and the HTO against CD3. Singlet HTO **1**  Supplementary Data 1

Genes (29): ALDH2 ATF5 AXL BHLHE40 CCND3 CD22 CD5 CX3CR1 DAB2 DPYSL2 IRF4 LGMN LTK MED12L MYO1E NDRG1 NIBAN1 OTULINL PLAC8 PPP1R14A S100A10 SCN9A SIGLEC1 SIGLEC6 SLC20A1 SLC41A2 SNRNP25 USF2 VASH1
Column: 41467_2022_35615_MOESM4_ESM.xlsx-DC_Mono_Villani_et_al-Unnamed_4
Caption: fraction analysis based on CD3D mRNA expression and the HTO against CD3. Singlet HTO **1**  Supplementary Data 1

Genes (28): ALOX5AP BCL11A CCDC50 CLEC4C CLIC3 CYB561A3 DERL3 GZMB IL3RA IRF7 ITM2C JCHAIN LILRA4 LIME1 MZB1 NIBAN3 NRP1 PLAC8 PLD4 PTPRS SERPINF1 SMPD3 SPCS1 SPIB TCF4 TSPAN13 UGCG ZFAT
Column: 41467_2022_35615_MOESM4_ESM.xlsx-DC_Mono_Villani_et_al-Unnamed_5
Caption: fraction analysis based on CD3D mRNA expression and the HTO against CD3. Singlet HTO **1**  Supplementary Data 1

Genes (29): ACSL1 APLP2 CD14 CD36 CLEC4E CSF3R CTSA CTSD FCGR2A FCN1 FPR1 ITGAM ITGB2 LRP1 LYZ NAIP NCF1 NLRP3 PTAFR S100A12 S100A8 S100A9 SCPEP1 SDCBP SLC11A1 SLC2A3 TKT TREM1 VCAN
Column: 41467_2022_35615_MOESM4_ESM.xlsx-DC_Mono_Villani_et_al-Unnamed_6
Caption: fraction analysis based on CD3D mRNA expression and the HTO against CD3. Singlet HTO **1**  Supplementary Data 1

Genes (21): ADGRE1 APOBEC3A ASAH1 BIRC3 C3AR1 CAMKK2 CD300C CD83 CX3CR1 CYTIP FBP1 KLF2 LAIR2 LILRB1 LIPA PLIN2 RASGEF1B SIGLEC10 TSPAN14 TTYH3 XYLT1
Column: 41467_2022_35615_MOESM4_ESM.xlsx-DC_Mono_Villani_et_al-Unnamed_7
Caption: fraction analysis based on CD3D mRNA expression and the HTO against CD3. Singlet HTO **1**  Supplementary Data 1

Genes (27): ACSL1 AQP9 CSF3R CXCR1 CXCR2 FCGR2A FCGR3B FPR1 G0S2 IFITM2 ITM2B MNDA MXD1 NAMPT NCF1 R3HDM4 S100A8 S100A9 SDCBP SLC25A37 SOD2 SORL1 SRGN TNFRSF10C TREM1 VNN2 XPO6
Column: 41467_2022_35615_MOESM4_ESM.xlsx-DC_Mono_Villani_et_al-Unnamed_8
Caption: fraction analysis based on CD3D mRNA expression and the HTO against CD3. Singlet HTO **1**  Supplementary Data 1

Genes (29): ADGRG1 CCL5 CD96 CST7 CTSW FGFBP2 GNLY GZMA GZMH HOPX IFITM1 IKZF3 IL2RB IL32 KLRC4-KLRK1 KLRD1 KLRF1 LCK MCTP2 NKG7 PRF1 S100A12 S100A8 S1PR5 SPON2 SYNE2 TC2N TXK ZAP70
Column: 41467_2022_35615_MOESM4_ESM.xlsx-DC_Mono_Villani_et_al-Unnamed_9
Caption: fraction analysis based on CD3D mRNA expression and the HTO against CD3. Singlet HTO **1**  Supplementary Data 1

Genes (23): C16orf86 C1QA CACNB1 CDC42EP2 CGREF1 CHST15 CYP27A1 DOK3 FCGR3A FLACC1 FOLR2 GIMAP8 GRID1 IKBKE LGALS9B MFHAS1 NEXMIF NNAT PLCG1 POLR3G SIGLEC16 SYNPO2 ZNF629
Column: 41467_2022_35615_MOESM4_ESM.xlsx-CD14_CD163_DC_Dutertre_et_al-Supplementary_data_1_3_Top30_signature_genes_of_CD14_CD163_DC_Dutertre_et_al_Immunity_2019_used_in_Supplementary_Fig_2
Caption: fraction analysis based on CD3D mRNA expression and the HTO against CD3. Singlet HTO **1**  Supplementary Data 1

Genes (22): ATP6V1B2 CARM1 CD1C CSF1R CST3 FCER2 FCGR2A FCGR3A IL10 ITGAM ITGAX LILRB2 LY96 MAF MAFB MRC1 NCAPH2 SIGLEC10 SIRPA TLR2 TLR4 VDR
Column: 41467_2022_35615_MOESM4_ESM.xlsx-in_vitro_moDC_Balan_et_al-Supplementary_data_1_4_Signature_of_in_vitro_generated_moDC_Balan_et_al_JI_2014_used_in_Supplementary_Fig_2
Caption: fraction analysis based on CD3D mRNA expression and the HTO against CD3. Singlet HTO **1**  Supplementary Data 1

Genes (27): BIRC2 BIRC3 C1orf54 CCL17 CCL19 CCL22 CCR7 CD1C CD1E CD200 CD274 CLEC10A ENO4 FCGR2B FSCN1 IDO1 IL4I1 IRF4 IRF8 LAMP3 MARCKS MARCKSL1 NAAA RELB SIRPA SOCS2 TRAF1
Column: 41467_2022_35615_MOESM4_ESM.xlsx-mregDC_Maier_et_al-Supplementary_data_1_6_mregDC_signature_Maier_et_al_Nature_2020_used_in_Supplementary_Fig_11
Caption: fraction analysis based on CD3D mRNA expression and the HTO against CD3. Singlet HTO **1**  Supplementary Data 1

Genes (45): ATOX1 BIRC3 CCL19 CCR7 CD40 CD83 CDKN1A CFLAR CLIC2 CSF2RA DAPP1 EEF1A1 EIF1 ERICH1 FNBP1 FSCN1 GPR157 GPX4 GRSF1 GSTP1 ID2 KIF2A LAD1 LAMP3 LSP1 LY75 MARCKS MARCKSL1 MGLL MYL6 NFKB1 NUB1 POGLUT1 PTPN1 RAB8B RAB9A RASSF4 SYNGR2 TMEM176A TMSB10 TNFAIP2 TRAF1 TUBB TXN VOPP1
Column: 41467_2022_35615_MOESM4_ESM.xlsx-Tumor-infiltrating_DC3-Supplementary_data_1_7_Signature_genes_of_tumor-infiltrating_DC3_Gerhard_et_al_JEM_2020_used_in_Fig_4-5
Caption: fraction analysis based on CD3D mRNA expression and the HTO against CD3. Singlet HTO **1**  Supplementary Data 1

Genes (216): ACAP1 ACTG1 ADORA2A AP3D1 ARF6 ARID1A ASAP1 ASB2 BAZ1A BCAR3 BIK BPTF BTF3 BTG2 BTLA C1orf54 CADM1 CAMK2G CBX6 CCDC126 CCND1 CD226 CD48 CD5 CD69 CDH2 CERS5 CKS2 CLASP2 CLEC9A CLIC2 CLIC3 CLNK COL16A1 COX7C CPNE3 CSF2RB CST7 CXCR3 CXCR4 CYB5R3 CYP2S1 DAAM1 DBN1 DGAT2 DNASE1L3 DUSP4 DYSF ECE1 EEF1A1 EEF1B2 EGLN3 EIF3F EIF3L EIF4B ELOVL5 ENSA ERF FAU FBXO27 FERMT3 FKBP1B FLT3 FNBP1 FUCA1 FUT7 G3BP2 GNAO1 GNAS GPR171 GTPBP1 GYPC HMGA1 IDH3A IFT20 IKZF3 IL10RA IRF8 ISG20 ITK JCHAIN KHDC4 KIF16B KLF12 LDLRAD4 LGALS2 MAP2K6 MAP4K1 MOAP1 MZT2A NAP1L1 NET1 NR3C1 NXF1 PIM2 PLBD2 PLCD1 PLPP1 PMM1 PPM1J PPP1R14B PPP1R16B PPP6R1 PRDX2 PSME1 PTPN7 PTRHD1 RAB11FIP1 RAB30 RAB7B RAMP1 RASSF5 REPIN1 REV3L RHOF RPL10 RPL11 RPL12 RPL13 RPL13A RPL14 RPL18 RPL18A RPL19 RPL21 RPL22 RPL23 RPL23A RPL26 RPL27 RPL27A RPL28 RPL29 RPL3 RPL30 RPL31 RPL32 RPL35 RPL35A RPL36 RPL37 RPL37A RPL38 RPL39 RPL4 RPL6 RPL7 RPL7A RPL8 RPL9 RPLP0 RPLP1 RPLP2 RPS11 RPS12 RPS13 RPS14 RPS15 RPS15A RPS16 RPS17 RPS18 RPS2 RPS20 RPS21 RPS23 RPS25 RPS27 RPS27A RPS28 RPS29 RPS3 RPS3A RPS4X RPS5 RPS6 RPS7 RPS8 RPSA SDHA SELL SEMA7A SERPINF1 SERPINF2 SFT2D2 SIT1 SLA2 SLAMF7 SLC25A33 SLC25A6 SLC2A1 SNX3 SOX4 SP140 SP3 SPIB SPINT2 SQSTM1 SYAP1 TAGLN2 TAP2 TCEA3 TIMM17B TMSB4X TRAF4 TRAF5 TRIM26 TSPAN13 TSTD1 UBE2J1 UCP2 VAC14 VMO1 WDFY4 XCR1 YWHAZ
Column: 41467_2022_35615_MOESM4_ESM.xlsx-Tumor-infiltrating_DC_states-Unnamed_1
Caption: fraction analysis based on CD3D mRNA expression and the HTO against CD3. Singlet HTO **1**  Supplementary Data 1

Genes (195): ACTB ACTR3 ADCY7 AKR1A1 AKR7A2 ALDOC ANAPC15 ANAPC7 ANXA11 APOBR APOL4 AQP3 ARHGDIB ARHGEF35 ARL14EP ARPC4 ARPC5 ATP2B4 ATP6V0E1 ATP8B4 ATPAF2 BBX BEX4 BRK1 CA2 CACNA1G CCL22 CCND3 CCR6 CD1A CD1B CD1C CD1E CD200R1 CD207 CD276 CD59 CD74 CDC42 CDH1 CDH20 CFAP73 CKLF CLDN1 CLEC4A CLEC4F CLTB CMTM7 CNN2 COPG1 CRELD2 CST3 DCTPP1 DNAJC5B DYNLRB1 ECHDC1 EMG1 ENG ENTPD1 EPB41L2 ERC2 ERCC1 ESYT1 FCER1A FCGBP FHL2 FLT1 FNDC4 GAB3 GAPT GCA GCSH GDI2 GLIPR1 GNAI1 GPAT3 GSN GTF2IRD1 HIP1 HPGDS HPS5 IDH1 IFNGR1 IGSF6 IL18 IL1R1 IL22RA2 IL2RG KALRN KCNMB1 KMT2E LAMTOR1 LARP7 LRRC2 LSM3 LSR LST1 MAFF MALT1 MAP1S MAP2K1 MEA1 MKNK1 MMP12 MMS22L MRPS14 MS4A6A MSI2 MYL12A MYL9 NAA15 NAALADL1 NDRG2 NRN1 OSTC PAFAH1B3 PAK1 PARM1 PCYT1A PDIA3 PEA15 PFN1 PHTF2 PKIB PLD4 PLEK2 PON2 PPHLN1 PPM1N PPP1R16A PRCP PRMT2 PRR13 PRRX2 PSMA1 PTGER3 PTMS RAB33A RAP1GDS1 RASAL1 RBM7 RNF125 RNF2 RPE S100B SCN9A SCP2 SCRN1 SELENOH SELENOM SERF2 SF3B4 SH2D4A SLC18A2 SLC38A1 SLC8A1 SMCO4 SMPDL3B SPI1 SPINT1 SPN ST7 STN1 SUCNR1 SUSD3 SYNGR2 TACSTD2 TCEAL4 TESPA1 TFPT TGDS TIPE2 TLR10 TMEM14C TMEM156 TMEM9B TMSB10 TPI1 TRIM21 TRPC6 TRPM4 TSKU TUBA1B TUFM UBE2E2 UBE2V2 UCHL3 UFC1 UTS2 VASP VPS29 YWHAH ZBTB48 ZNF385A ZNF569
Column: 41467_2022_35615_MOESM4_ESM.xlsx-Tumor-infiltrating_DC_states-Unnamed_2
Caption: fraction analysis based on CD3D mRNA expression and the HTO against CD3. Singlet HTO **1**  Supplementary Data 1

Genes (175): ACSL3 ADK AKAP8L ANGPTL5 APOBEC3H ARL17A ARL8B ATP8B2 B3GNT5 BBLN BCAS2 BNIPL BRCA1 CADPS CARD9 CCDC13 CCR2 CCRL2 CDS2 CENPA CIMAP1B CISD3 CLDN18 CLTC CNOT2 COG1 CPA3 CPEB2 CPNE7 CPPED1 CSF2 CSF3 CXCL2 CXCL3 CXCL8 CYB5A CYB5D1 DCAF13 DCHS1 DCP1A DCUN1D5 DENND2D DHX57 DNAH1 DNAJB9 DNM1L DPYD DRG2 EEFSEC EGR4 ESD F8A1 FAM114A2 FASTKD2 FNDC3A GARIN4 GNL3 GOLGA6L4 GPR42 GSTA1 GTF2IRD2B GUCY2D HNRNPH3 HPDL HSPA1A HYPK IER3 IGFL2 IGIP IL1A IL1B ING1 INTS8 ITPKC KDM6B KIAA0319L KLHL35 KLHL7 KRABD3 LAMP1 LNP1 LRRFIP2 LSM6 LY96 MAPK6 MCEE MELK MIX23 MMP1 MRPS11 MRPS5 MS4A8 MYH9 NAMPT NARS2 NCEH1 NFKBIA NFKBIZ NFU1 NOTCH2 NPNT NRG1 NSMCE4A NTPCR NUMBL OMA1 ORC3 PATL1 PCNP PEAK1 PHOSPHO2 PLAU PLEKHA1 PLLP PPP4R1 PSMC6 PSMD5 PTAFR RAB1A RAB20 RB1 RHOB RHOBTB2 RIDA RNFT1 ROBO4 RPAIN RWDD3 SAAL1 SARM1 SELENOK SERPINB2 SETD3 SH3PXD2B SHMT2 SIPA1L3 SIRPG SLC11A2 SLC25A38 SLC30A9 SLC7A8 SLC8B1 SPCS3 SPTBN5 SSU72 STAM STRAP TCEAL8 TEX12 TFDP1 TFPI2 THAP2 TMPRSS4 TNF TNFAIP3 TPCN2 TPRA1 TRIM62 TRIQK TYMP UBAC2 UCHL5 UHRF1 URGCP WBP11 WNT10B ZBTB1 ZBTB8A ZFPL1 ZNF142 ZNF197 ZNF232 ZNF26 ZNF599 ZNF641
Column: 41467_2022_35615_MOESM4_ESM.xlsx-Tumor-infiltrating_DC_states-Unnamed_3
Caption: fraction analysis based on CD3D mRNA expression and the HTO against CD3. Singlet HTO **1**  Supplementary Data 1

Genes (192): AASDHPPT AFF1 ALOX5AP APLP1 ARB2A ARL5B ARRDC4 ASTE1 ASXL2 ATP10D B3GALT5 BDH1 BHLHE41 BNIP3L BSPRY C19orf47 C3 C3orf52 CACNB3 CAMSAP2 CCDC14 CCDC163 CCL20 CCL3 CCL3L3 CD160 CD300LF CEP170B CEP192 CLOCK COL10A1 COL1A1 COL7A1 COL8A1 COQ8B CREBBP CRYAB CTRC DHODH DIP2C DLG4 DMBT1 DNAAF9 DNAI2 DNAJC13 DNAJC18 DOCK8 DYNLT1 EAF1 ECHDC2 EIF1AX ELMO1 EMC1 EML1 EPHB1 EPHB6 F13A1 FAM241A FAM81A FAXDC2 FCHSD2 FERMT2 FGF7 FKBP15 GAL3ST4 GDI1 GOLM2 GSTM3 HAMP HECA HEY1 HIC2 HIPK3 HUS1B HYLS1 IBSP IGFBP3 IL23A INAFM1 INHBA INPP4A KANK2 KAT5 KNTC1 LAMTOR4 LGR4 LILRA6 LPAR6 LPL LRRC57 LRRC75B LSM14A LTC4S LTN1 LUM MAP3K12 MAP3K8 MINK1 MMP13 MRC2 MSC MT1H MT1X MTF2 MTR MYO19 NCOA4 NCR3LG1 NDUFS1 NEK7 NLGN2 NPC1 NUF2 NUP153 OASL ODAD3 OPA1 PARP14 PC PCED1A PCOLCE PDE12 PDGFRL PDPN PDPR PHACTR1 PHYKPL PJA2 PLCXD1 PLXNA4 PMEPA1 POC1B POR PPP2CB PPRC1 PTGIS PTGR1 PTPN4 RAC2 RBM15 RDX RFLNB RNASE2 RNF13 RSPRY1 RUNX2 SAMSN1 SCCPDH SEMA6B SERPINB5 SGCA SLC22A1 SLC25A46 SLC36A4 SLC9A1 SMAD2 SMARCAD1 SOD2 SPTY2D1 STAM2 TBC1D2 TBC1D7 TBCE TBL2 TLR1 TMED4 TMEM254 TMEM91 TNFAIP6 TNFSF13B TNNC1 TNRC18 TOE1 TOPORS TRAF3IP3 TRAPPC13 TRIM14 TSR2 TTF1 UNC119B WNT5A XCL2 ZDHHC2 ZDHHC6 ZMYM5 ZNF37A ZNF445 ZNF468 ZNF514 ZNF529 ZNF616 ZNF701
Column: 41467_2022_35615_MOESM4_ESM.xlsx-Tumor-infiltrating_DC_states-Unnamed_4
Caption: fraction analysis based on CD3D mRNA expression and the HTO against CD3. Singlet HTO **1**  Supplementary Data 1

Genes (188): ACAD8 ACAT2 ACTR3B ADCY6 AGL AKAP6 ANO8 AOC2 AOPEP APBB1 AZIN2 BCAR1 BCL7B BCORL1 BET1L BRCA2 C5orf63 CD109 CD79A CDC14A CDC23 CDK5R1 CDK5RAP1 CENPQ CENPU CEP162 CHD8 CHML CNKSR1 COA3 COPA CORO2A CRACR2A CSNK1E CTU1 CXADR CXCL12 DDIT3 DDX31 DIAPH2 DPH2 DUS1L DUS4L DZANK1 ECH1 EEF2KMT ENTR1 ERAL1 FABP3 FADD FCRL5 FSIP1 FTSJ3 FUBP3 FUNDC1 GALNT3 GATC GBA2 GBE1 GGCX GNMT GTF2A2 HABP4 HSBP1L1 IFNAR1 IFRD2 INA IQCN ISCA1 ITGA4 ITSN1 KCNA7 KDM5A KDM8 KIF5B KRABD4 LCORL LMBRD2 LONRF1 LRP8 LTBP3 LYRM2 MAP3K7CL MAST4 MCM6 MED8 MEF2C MEN1 MESD MNAT1 MRTFA MT1G MUL1 MVP NAA30 NAA50 NLRP12 NMD3 NSDHL NSMCE1 OGG1 OSR1 P2RX1 PDXDC1 PKIG PLIN3 POMC PPAT PPIG PPIL1 PPM1D PPP1R27 PRKCI PTDSS2 PUM2 PYGO2 PYROXD1 RAB14 RAD51 RASA1 RBM19 RBM26 RESF1 REX1BD RHOD RNF20 RPN2 RSU1 RTN2 SACK1G SARNP SERINC2 SIAE SIL1 SLC16A4 SLC25A13 SLC25A4 SLC33A1 SLC37A1 SLC38A10 SLC9B2 SLCO4A1 SNX25 SPTB SRC SREBF2 SRP68 STK35 STX10 SUPT16H SYNE4 TACO1 TAF1D TBCCD1 TDG TESMIN TFAP4 THAP5 THAP8 TNFRSF13B TNFRSF13C TNFRSF17 TNNI2 TOM1L2 TRIM69 TRMT1L TSPYL4 TSR1 TTC12 TYW1 UBE2E3 UBFD1 UBTD1 UQCC5 USE1 UTP6 VGLL4 WDFY3 WDR27 WFS1 WRN ZCCHC10 ZNF28 ZNF43 ZNF567 ZNF654 ZNF740 ZNRF3
Column: 41467_2022_35615_MOESM4_ESM.xlsx-Tumor-infiltrating_DC_states-Unnamed_5
Caption: fraction analysis based on CD3D mRNA expression and the HTO against CD3. Singlet HTO **1**  Supplementary Data 1

Genes (217): ACTR5 ADAMTS2 ADGRL1 ADIRF ALDH1A2 ANAPC4 ANKRD13C AP1M1 AP5M1 APBB2 AQP1 ARHGAP12 ARHGAP29 ARHGDIG ARHGEF5 ARL2BP ARL8A ARMC9 ATXN7 BICC1 BLTP3A BTNL9 C17orf58 C1QTNF1 C7 CALD1 CARD10 CAV1 CAV2 CAVIN1 CAVIN3 CCDC3 CCNY CD300LG CD36 CD9 CD93 CDH5 CDKL5 CES2 CHST1 CLCN1 CLDN5 CLEC14A CLEC1A CLU CNRIP1 COL15A1 COL8A2 COX7A1 COXFA4L2 CPNE1 CRACDL CRELD1 CRIP2 CYGB DDHD2 DEF8 DLC1 DLEC1 DNAAF10 DNAH17 DNMBP DPF1 DPYSL3 DRC8 DUS2 ECSCR ECSIT EGFL7 EGFL8 EHBP1 EML3 EMP1 FABP4 FAM43A FARP1 FBXO25 FBXO31 FOXO3 FXYD6 FZD6 GJA4 GNG11 GPX8 H2BC26 H6PD HCFC1 HCN3 HSD17B13 HSPG2 IGFBP4 IL6ST INKA2 IRF2BP2 ITPR2 KAT2A KIAA0408 KIF17 KLF2 LAMA5 LAMB1 LRP5 LRRC37A LRRC4C MATN2 MFHAS1 MGAT1 MGP MIPEP MLF1 MRE11 MT1M MYBL1 MYH10 MYLK NBL1 NDNF NFIA NFIB NNMT NOS3 NOTCH3 NPAT NPIPB15 NR2F2 NTNG2 NUDT7 OPRL1 OSMR P2RY14 PABPN1 PARP2 PASK PFN2 PGM5 PKDCC PKN1 PLAC9 PLAGL2 PLXNA2 PNKP PODXL PPFIBP1 PPIC PPP1R12B PPP2R5D PRDM11 PRKAB2 PRKRA PTPRS PXMP2 RAD54L RAI14 RAMP2 RASA3 RASAL2 RBFOX2 RBM18 RBMXL1 RDH5 RHPN2 RYBP RYK S1PR1 SEMA3G SEMA4C SEMA4D SERPINE1 SHC1 SIRAL2 SLC22A5 SLC44A3 SLC4A2 SLITRK6 SMURF2 SNCG SORBS1 SOS1 SPARC SPARCL1 SPG11 SPRY1 SPTBN1 SRF SRSF6 STOX2 SYNPO2 TACC2 TBKBP1 TCF19 TERF2 TGFBR1 THY1 TM4SF1 TMEM150C TMEM234 TMEM245 TNS2 TRMT10B TSPAN2 TSPYL5 TTC39C UBQLN2 ULK2 ULK3 USP31 USP33 UVSSA UXS1 VWA1 ZC3H4 ZNF33A ZNF44 ZNF518A ZNF649 ZSWIM3
Column: 41467_2022_35615_MOESM4_ESM.xlsx-Tumor-infiltrating_DC_states-Unnamed_6
Caption: fraction analysis based on CD3D mRNA expression and the HTO against CD3. Singlet HTO **1**  Supplementary Data 1

Genes (25): ACAP1 APOL3 ARHGAP10 ATP10D C3AR1 CCR5 CD160 CD55 CFLAR CMKLR1 DAPP1 FCRL6 FLT3LG GZMM HAPLN3 HLA-DMB HLA-DPA1 HLA-DPB1 IFI16 LIME1 LTK NFKBIA SETD7 SIK1 TRIB2
Column: 41467_2022_35615_MOESM5_ESM.xlsx-T-cell_signature_Fig5-Unnamed_1
Caption: T-cells and CD8+ T-cells with cDC1 promotes the CTL response and Th1 differentiation in mice15,**2**  Supplementary Data 2

Genes (76): ADAM8 AHCYL2 ALCAM B3GALNT1 BBS12 BST1 CALD1 CD151 CD47 CD48 CD52 CD53 CD59 CD6 CD68 CD7 CD70 CD96 CFHR3 CHRM3 CLEC7A COL23A1 COL4A4 COL5A3 DAB1 DLEU7 DOC2B DUSP14 EMP1 ENC1 F12 FBXO30 FCGR2C FURIN GAB3 GATM GFPT2 GPR25 GREM2 HAVCR1 HSD11B1 HTR2B HUNK ICAM3 IGF2 IL12A IRF1 ITGB4 LTC4S MAN1B1 MDH1 METRNL MMD MOCOS P2RX5 RCSD1 RETREG1 RGS16 RYR1 SAV1 SELE SELP SH3KBP1 SIGLEC10 SIT1 SKAP1 SLC35B3 STAC TBX21 THUMPD2 TIGIT TLR8 TNFRSF1A TRAF1 TRAF3IP2 ZEB2
Column: 41467_2022_35615_MOESM5_ESM.xlsx-T-cell_signature_Fig5-Unnamed_2
Caption: T-cells and CD8+ T-cells with cDC1 promotes the CTL response and Th1 differentiation in mice15,**2**  Supplementary Data 2

Genes (29): ASB2 BIRC5 CDC25C CDC7 CENPF CSRP2 CXCR6 DAPK1 DHFR DLC1 DNAJC12 DUSP6 EVI5 GATA3 GNAI1 GSTA4 HELLS IL26 LAIR2 LAMP3 NRP2 OSBPL1A PDE4B PHLDA1 PLA2G4A RAB27B RBMS3 RNF125 TMPRSS3
Column: 41467_2022_35615_MOESM5_ESM.xlsx-T-cell_signature_Fig5-Unnamed_3
Caption: T-cells and CD8+ T-cells with cDC1 promotes the CTL response and Th1 differentiation in mice15,**2**  Supplementary Data 2

Genes (226): ACP5 ACTB ADGRG1 ADRM1 ANKRD10 ANXA11 APOBEC3C ARF4 ARHGDIB ARL6IP5 ARPP19 ATOX1 B2M BATF BSG BST2 BTG3 C3AR1 CACYBP CALM3 CARD16 CASP1 CCDC12 CCM2 CCND2 CD2 CD27 CD3D CD7 CD74 CD79B CD96 CDC37 CFLAR CHMP2A CISD2 CLIC1 CLTB COMMD3 CORO1B COX17 COX5A CRADD CREB3L2 CTLA4 CTSA CTSC CXCR6 CYRIB DERL1 DNPH1 DOK2 DUSP10 DUSP16 DUSP4 DYNC1I2 DYNLRB1 EFHD2 ENO1 ENTPD1 EPSTI1 FAS FBXW11 FKBP1A GALM GAPDH GATA3 GBP2 GBP5 GCNT1 GEM GFI1 GLRX GNA15 GRINA GTF2B HAVCR2 HERPUD1 HPGD HS3ST3B1 HSD17B10 HSPA1A HTATIP2 IFI27L2 IFI44 IFI6 IL12RB1 IL1R2 IL21R IL2RA IL2RB IL2RG IL32 IQGAP1 ISG15 ITGAE ITGB1 KDELR1 KLF6 LAIR2 LAMTOR5 LAPTM4A LASP1 LAYN LMAN2 LYST MAF MAGEH1 MRPS6 NAMPT NDFIP2 NDUFC1 NDUFS6 NDUFV2 NEDD9 NEIL2 NIPAL2 NOP10 OAS1 PARK7 PCED1B PCTP PDIA6 PFDN6 PGAM1 PHLDA1 PHPT1 PHTF2 PIM2 PKM PMAIP1 PMVK POMP POP4 PRDM1 PRDX5 PRF1 PRKAR1A PSMA1 PSMA4 PSMA7 PSMB1 PSMB10 PSMB3 PSMC2 PSMD11 PSMD14 PSME2 PTTG1 RAB27A RAB7A RAD23B RALY RGS1 RHBDD2 RHOA RHOC RNH1 RPS27L RTKN2 S100A4 SAT1 SCAND1 SDF4 SEC11C SERINC1 SERPINB9 SH2D2A SH3KBP1 SIT1 SLA SLAMF1 SLC11A1 SLC38A2 SLC39A1 SMS SNX9 SOD1 SOX4 SPATS2L SPCS1 ST13 STAM STARD7 STAT1 STK17B SUB1 SUMO2 SURF4 SYNGR2 SYT11 TANK TAP1 TBC1D4 TENT5C THADA TMED9 TMEM50A TNFRSF18 TNFRSF1B TNFRSF25 TNFRSF4 TNFRSF8 TNFRSF9 TNFSF13B TNIP1 TNIP3 TOX2 TPI1 TPM4 TRAF3 TRIB1 TRIM16 TSPAN14 TXN TYMP UBC UBE2L6 UBL5 UCP2 UQCR10 UTS2 VDAC1 WDR83OS ZBTB32 ZC3H7A
Column: 41467_2022_35615_MOESM5_ESM.xlsx-T-cell_signature_Extended_Fig-Unnamed_1
Caption: T-cells and CD8+ T-cells with cDC1 promotes the CTL response and Th1 differentiation in mice15,**2**  Supplementary Data 2

Paper: PMC9839676
